Paper: PMC12449477
Gene lists read by software from the paper's tables and supplementary files (Rummagene). Names were converted to human gene symbols, whatever the organism studied; row order is not kept.

Column: 41416_2025_3088_MOESM2_ESM.xlsx-S1_Lung_panel_302-Table_S1; 41416_2025_3088_MOESM2_ESM.xlsx-S1_Lung_panel_302-Unnamed_1
Genes (302): PDPN, LILRB2, LILRA1, OAS2, NTRK2, BANK1, WSB1, HEPACAM2, ADGRL4, CFTR, CALB2, PI3, TP63, APOLD1, CYTIP, CSPG4, CLDN25, PRDX4, KLK11, HLA-DQB2, SFTPC, NAPSA, CDH1, ATP6V1G3, ASPM, IL2RG, VMO1, TSTD1, RGS13, KIT, VPREB3, LMOD1, PRX, PLVAP, MALL, SYNPO2, RERGL, C16orf89, SLC12A2, CRELD2, SPDEF, AXL, CXCL14, PVR, CCR7, NFKB1, ICAM1, IDO1, ASCL2, CD48, CD80, SOX17, ITGAX, LCK, MLLT11, UPK1B, SMAD4, FOXP3, MPEG1, LAMC3, PIK3IP1, MUC5AC, CD86, CLEC2D, PTPRC, SFTPB, TCL1A, ELN, LAT, VIM, CD33, CYP3A5, FCGR2B, FOXS1, LILRB4, CD68, CLEC12A, RGS4, GATA3, MMRN1, LIMD2, TMEM45A, HSD17B11, AQP9, KLF5, KRT14, F3, TRAT1, NECTIN2, RORC, MMP7, LRRC70, SELL, TNFRSF17, ATF4, RHOA, TNF, ASCL1, NKX2-1, CXCL9, CD19, POU2AF1, KRT5, SCGB3A1, ALDH1A3, FOXA2, POSTN, GREM2, CCL21, CD4, HNF4A, RPS4Y1, VEGFA, PTP4A1, KRT86, CTSK, TIGIT, FDCSP, ISG20, PIM2, AKR1C1, KRT8, PAMR1, GPR34, PDCD1, GPR171, PLA1A, PLN, LGR5, AGT, DUOX1, CCL23, MMP11, CD40LG, CD300E, LILRA5, GJA5, WT1, KCNK3, GIMAP7, FGF18, CALCA, TNFRSF13B, LGR6, TP53, CCDC78, XBP1, SELP, CD3E, CD8A, RGS5, MMP9, PRG4, SLC18A2, CHGA, SPIB, CXCR5, PF4, FOS, PTCRA, APOE, C1QC, DNAJB9, WEE1, SPARC, PROX1, SLC14A1, LTBP2, FAP, ACE, GZMB, ERBB2, CLEC4C, CCL13, MUC5B, FRZB, FRY, COL21A1, SDC4, CLEC4E, CXCL13, CYP2F1, EREG, SCGB3A2, PI16, LGI4, PRB1, HLA-A, YAP1, FOXJ1, F2RL3, RETN, LGALS2, TRH, TP73, BMX, COL11A1, NTS, CXCL5, PDGFRA, BIRC3, TM4SF18, CXCR6, WNT2, NDRG2, TBX21, JUND, FOXI1, MSR1, MZB1, LYVE1, S100A1, CTNNB1, EGFR, PRF1, THY1, HOPX, GZMA, PCOLCE2, CCNO, MS4A4A, TNNT2, IL1B, MYOM2, NTN4, HYOU1, ODAM, LAMP3, TGFB1, SOX9, GDF10, PLA2G7, ACTA2, IL2RA, REST, GSR, CCND1, MEDAG, AK1, CD274, SCGB1A1, CLEC10A, RND1, ITGAE, SOX2, KRT81, ITGBL1, CAV1, SLC2A1, CD1E, TREM2, PLA2G2D, GATA2, CD163, CD74, TMPRSS2, FOXA1, FSCN1, FCMR, HMGA1, IGFBP3, UBE2C, DAPL1, LPO, CCL22, ITGAM, TREM1, LGALS3BP, PECAM1, KDR, MKI67, SMAD6, CFP, TNC, SCARA3, OLR1, CTLA4, SELENBP1, ACE2, CD44, ATF6, ZEB1, CCKAR, ICOS, LAG3, VAMP8, CD1C, FGFR4, MET, SPP1, TUBB1, HLA-DPB1, SFTPD, SOX4, CHGB, FURIN, FABP4, MARCO, ETV5, COL1A1, IL6, NCAM1

Column: 41416_2025_3088_MOESM2_ESM.xlsx-S2_immune_panel_300-Table_S2
Genes (291): LAG3, IRF2, IFNGR1, ERCC1, CD163, ACTG2, CEACAM7, TP53BP1, IL1A, MAVS, NCAM1, MAP2K1, CD40, CXCL14, IFNGR2, PKM, CXCL13, TNF, COL1A1, CXCR3, SRGN, ARG1, ERBB2, FCGR3A, MMP1, PAX2, ETS2, CDX2, VIL1, HAVCR2, IRF1, VWF, KLF4, CCL28, BMI1, LAYN, TBX21, PRF1, DHX58, CXCR4, KRAS, IL24, PIP, LIF, CD24, ATM, IFNAR1, HLA-DRB1, TRAF6, CD68, HLA-G, IDO1, JUN, TNFRSF4, IL18, STAT5A, KLK3, HMGB2, CCR4, CD4, NOTCH1, IL33, CXCL16, PROM1, ICOS, SOX2, TLR2, IL12B, TP63, CGAS, TTF1, IFNAR2, LAMP3, TNFRSF9, HAVCR1, IL12RB1, ERCC4, MUC15, KRT19, MCM6, BTLA, JAK2, CXCL9, CD34, IRF4, NFKBIA, ERCC3, STAT5B, DYRK2, ITK, SIRPA, IGFBP2, APC, TLR4, CXCL5, NFKB2, IL1B, CD28, B2M, IL12A, HLA-DQB1, CCND1, VEGFA, HLA-E, FLT3, CD200R1, SLC26A3, WT1, MLANA, IL34, CCL3, ETS1, POU5F1, IFI16, IL7R, OAS2, ESR1, CD19, RAF1, MET, EPCAM, MAPK3, CHEK2, CTLA4, S100B, CCL18, JAK1, AGER, IL23R, ATR, STING1, CCR6, ICOSLG, HOXC6, HLA-DQA1, CCL20, CDKN2A, MEGF6, MDM2, FOS, CDKN1B, PTPRC, SLC7A5, TNFRSF18, CD74, CCL3L1, IL10RB, MSH3, KRT7, STAT4, CD8A, IRF9, CXCL10, CHGA, ISG15, LGALS9, IFIH1, CREB1, IL1R1, SFTPA1, MS4A1, SMAD4, PAX8, MKI67, GATA3, PDCD1, CXCR2, COL3A1, CD86, LUM, MUC5AC, IL23A, MUC1, KRT17, TP53, CD47, MSH2, TGFB1, STAT6, FAS, HLA-B, CIITA, CEACAM1, FOXP3, SNAI1, CXCL12, NFKB1, PSAP, TIGIT, IGFLR1, ITGAX, OAS1, CD160, IRF5, FLT1, STAT1, CNN1, CD70, IL12RB2, TNFSF14, DDX3X, IL3RA, KRT20, MLH1, CHEK1, STAT3, CD27, BRAF, GZMB, THBS1, HMGB1, VEGFB, CCL5, TP53AIP1, PIM3, MMP2, PDCD1LG2, MAP2K2, MFAP5, BRCA2, CCR8, MYC, HLA-A, IL1R2, CD40LG, IL7, FOXA1, KRT5, IRF7, IL10, CXCR6, BAX, GPA33, SLC43A2, ERV3-1, SF1, CD80, BRCA1, RGS4, CDKN1A, CCR7, ICAM1, IL17A, MRC1, MMP9, TBK1, HIF1A, PTEN, HLA-F, IL6, CCR3, CCR2, CXCL8, NFKBIB, SERPINB9, CFAP53, IL6R, RB1, CD274, CD3E, KIR2DL4, MMP3, IFNLR1, VCAM1, CLCA1, IRF3, TP73, SATB2, COL4A1, CD44, RIGI, MSH6, HLA-C, BCL6, CTNNB1, FBN1, NOS3, DDX41, CCR1, TLR9, IFNG, CD244, CCL2, CD14, TLR3, CDH1, HDC, HLA-DRA, EGFR, NRXN3, TGFBR2

Column: 41416_2025_3088_MOESM2_ESM.xlsx-S2_immune_panel_300-Unnamed_1
Genes (294): POU5F1, SF1, HAVCR2, CXCR4, CXCL13, CD200R1, IGFBP2, KRT19, TRAF6, ESR1, ARG1, CEACAM1, TP63, JUN, HLA-DQA1, IRF1, CD160, CCR3, CD14, CNN1, MSH6, PKM, TLR4, HLA-DRB1, ETS2, TNFSF14, CGAS, KRT7, CD40, LGALS9, LAYN, ICAM1, HAVCR1, FOXA1, GZMB, CXCL16, LAMP3, IFNLR1, MET, IFNG, TP53BP1, TP73, OAS1, KLK3, RIGI, CDKN1A, TNF, CCR8, ITGAX, CD70, CEACAM7, TTF1, ISG15, PAX2, SMAD4, TNFRSF4, BRCA2, CD44, RAD52, STAT1, HMGB2, MSH3, IL1A, CD68, FLT1, BAX, CXCR3, CTLA4, CCR2, MLH1, FOXP3, PTPRC, BRAF, FOS, STAT5A, MFAP5, ATM, CD80, APC, IL6, CDKN2A, S100B, IL6R, CD163, MMP2, NOTCH1, KIR2DL4, TP53AIP1, IL12RB1, LIF, MUC5AC, BRCA1, IGFLR1, HIF1A, CD19, KLF4, THBS1, TLR2, CXCR2, IL12A, ACTG2, IL10, HOXC6, SLC43A2, COL1A1, CCL20, VEGFA, MUC15, FLT3, RAD21, HLA-A, HMGB1, CD47, ETS1, CD74, ITK, ICOS, BCL6, MMP9, MYC, IL10RB, IL1R1, RAD51, CCL3, IRF4, DHX58, FCGR3A, IRF3, PRF1, IL34, SIRPA, ERCC3, HDC, CD3E, PIP, PROM1, IL7R, MMP3, SERPINB9, COL3A1, SOX2, DDX41, WT1, PDCD1LG2, IRF5, CCR7, CTNNB1, IL18, MAVS, TGFBR2, AGER, NOS3, SLC26A3, JAK1, NFKB1, CD24, CD27, JAK2, CCR1, ICOSLG, CCL18, VIL1, IFNAR1, LAG3, RB1, CDX2, IL33, IL12B, CHEK1, STAT3, VEGFB, IRF9, OAS2, CCL28, TLR3, LUM, MAP2K1, HLA-G, HLA-C, TBK1, CCND1, KRT20, NFKBIB, CXCL9, MX1, IFIH1, CXCL10, IL24, IDO1, TBX21, IL23R, MUC1, MCM6, RAD23A, ERCC1, IRF7, ERBB2, DDX3X, MRM3, GPA33, IFNGR2, CD34, CLCA1, MS4A1, TNFRSF18, HLA-B, ERCC4, TGFB1, CFAP53, KRT5, NCAM1, ATR, VWF, IL3RA, STAT5B, DYRK2, IFNAR2, MAPK3, SRGN, MLANA, TNFRSF9, CXCL14, B2M, CD4, MEGF6, MMP1, STING1, BTLA, SLC7A5, EPCAM, HLA-E, RGS4, IL17A, CCL5, COL4A1, STAT4, CD244, HLA-DQB1, HLA-F, MRC1, NRXN3, NQO1, ERV3-1, CHEK2, FBN1, PSAP, NFKB2, TIGIT, CDH1, IFNGR1, IL1B, KRAS, KRT17, RAF1, IL7, CD86, TLR9, CDKN1B, CIITA, CD274, PIM3, SNAI1, CCL2, EGFR, IRF2, MKI67, IL12RB2, FAS, CCR4, CD40LG, HLA-DRA, MAP2K2, IL1R2, MDM2, PAX8, CXCL8, VCAM1, CXCL5, STAT6, SATB2, CCL3L3, CREB1, CHGA, CCR6, CXCL12, IL23A, TP53, NFKBIA, GATA3, CD28, CXCR6, IFI16, MSH2, SFTPA1

Column: 41416_2025_3088_MOESM2_ESM.xlsx-S3_Hot_vs_Cold-Table_S3
Genes (300): TBX21, MAP2K2, CTLA4, MSH3, IL7R, MMP2, ERCC1, FOXP3, MET, CGAS, HLA-DRB1, MRM3, CDKN1A, SRGN, LAYN, MEGF6, CHEK2, CEACAM7, DHX58, CXCL13, FCGR3A, CDX2, CCL20, HAVCR2, STING1, MKI67, CD40LG, IL1A, IL33, DDX3X, PIM3, HMGB2, CD19, CXCL16, CDKN2A, MFAP5, CXCR6, PTPRC, VIL1, CHGA, BRCA2, PDCD1LG2, HLA-E, CNN1, HOXC6, CD44, CEACAM1, FOS, CD74, CCR1, NFKBIB, MUC1, NOS3, NFKB1, RAD51, ESR1, SF1, CXCR3, KRT20, HIF1A, CD274, HLA-A, CD40, HLA-G, TNFSF14, MMP1, WT1, TBK1, TLR9, ATM, FOXA1, IL1R2, ERCC4, JUN, S100B, CCL2, LIF, SFTPA1, ETS1, KLK3, EPCAM, CXCL14, GATA3, IGFLR1, IL10, PSAP, IL23A, ERCC3, BTLA, LUM, CD27, LAG3, CD8A, VCAM1, STAT1, SERPINB9, GPA33, CXCL9, RGS4, KRT19, CD244, IL7, SMAD4, RAD52, CD80, CCR4, IFNG, IL18, IFNAR2, TLR4, B2M, PAX2, ETS2, BRCA1, S100A1, TGFB1, PROM1, CCL28, OAS1, MAP2K1, CD4, MYC, HLA-DPB1, TLR2, HAVCR1, CXCL10, FLT1, CCR8, CD160, CCL3, CD86, PAX8, SOX2, IFNAR1, CD24, IRF1, SLC26A3, CXCR4, COL3A1, COL1A1, MLANA, IFNGR1, MMP3, STAT5A, HDC, TNFRSF9, HLA-F, CCL3L1, TNF, CREB1, ERBB2, MCM6, NFKB2, MAPK3, IL34, MS4A1, MLH1, CD28, CXCR2, TP63, IL24, EGFR, VWF, IRF9, ITGAX, CHEK1, RIGI, SLC43A2, NCAM1, JAK1, ARG1, APC, HMGB1, TP73, RAD23A, HLA-DQB1, ERV3-1, IL1R1, STAT5B, MRC1, CLCA1, IL12B, RB1, CD34, IRF5, IDO1, HLA-DMA, PDCD1, KRAS, IRF4, MUC5AC, KIR2DL4, CDKN1B, JAK2, LGALS9, IRF7, IL10RB, ISG15, GZMB, CD70, CCR6, PKM, FBN1, MDM2, COL4A1, IFNLR1, PRF1, TRAF6, OAS2, MUC15, MX1, HLA-DQA1, IL6R, NFKBIA, IRF2, CXCL8, FAS, LAMP3, NOTCH1, CXCL12, CIITA, IL12RB2, IL1B, KRT5, MSH2, VEGFB, NQO1, HLA-B, RAF1, KRT17, TTF1, IGFBP2, BCL6, CTNNB1, CD163, CCR7, CXCL5, STAT3, SATB2, IFNGR2, TP53BP1, CCR2, SIRPA, IFI16, FLT3, TLR3, ICOSLG, STAT4, NRXN3, PIP, CCND1, IL12RB1, SLC7A5, IL17A, CD200R1, CCL18, RAD21, MAVS, TP53AIP1, TNFRSF18, IL3RA, DYRK2, MSH6, KRT7, STAT6, HLA-DRA, IL23R, IL12A, ICOS, CD3E, SNAI1, ITK, TGFBR2, POU5F1, BRAF, CCR3, ICAM1, CD14, ACTG2, THBS1, DDX41, CDH1, CCL5, KLF4, TP53, TIGIT, CFAP53, CD68, CD47, AGER, IFIH1, HLA-DPA1, HLA-C, IRF3, VEGFA, ATR, HLA-DMB, IL6, MMP9, BAX
